Paper: PMC11222388
Source: Rummagene, which extracts columns of genes from supplementary tables. Genes are given as human symbols even where the study used another organism, and not in the table's order.

Column: Table_1.xlsx-Suppl_Table_S1-Unnamed_1; Table_1.xlsx-Suppl_Table_S2-Supplementary_Table_S2_Univariate_Cox_regression_results_of_the_NAD_metabolism_related_genes
Genes (77): PARP14, P2RX7, NNT, PARP10, BST1, VCP, GPD1L, SLC5A8, RDH14, SIRT3, NMNAT1, NNMT, MDH1B, GPD1, ENPP3, SIRT1, PARP9, NUDT17, SIRT2, NMNAT3, SLC22A13, NADK2, MDH2, AOX1, QPRT, NT5DC4, SLC25A53, IDO1, ASPDH, NT5E, SLC25A51, PC, SIRT7, NAMPT, NT5C2, PTGIS, NADK, NUDT13, SARM1, ME1, AFMID, PTGS2, NUDT12, KMO, NT5M, NAXD, SIRT5, ACMSD, MDH1, PARP16, PARP8, SLC25A17, KYNU, NADSYN1, NMRK1, NT5C, IDH3B, LDHB, NAXE, SIRT4, PARP6, NT5C1B, NMNAT2, HAAO, CD38, RNLS, SLC25A52, ENPP1, PARP4, IDO2, NAPRT, NT5C1A, CYP8B1, SIRT6, OGDH, NMRK2, PNP

Column: Table_1.xlsx-Suppl_Table_S5-Supplementary_Table_S5_Significant_differential_expressed_genes_DEGs_between_the_NADM8high_and_NADM8low_patients_in_RJAML
Genes (117): CYTL1, HOXB2, TPSAB1, ARPP21, PRKAR2B, ZNF503, PF4, SHD, CD96, DDIT4, LTBP1, H1-0, TNFAIP2, EREG, BEX2, HK3, STYXL2, IKZF2, HOXA9, MPP7, DEFA3, ITM2A, ST8SIA6, DEFB1, CDCA7, LPO, DEPTOR, SYTL4, HOXB3, BEX1, EGFL7, DLC1, BASP1, SEL1L3, PBX3, TMIGD2, BAG3, CPNE8, SPINK2, CAVIN2, HOXB7, THBS1, GPA33, MPO, CD200, TSPAN7, NKX2-3, TP53INP2, NDFIP1, SORT1, MMP8, SH3BP4, HOXB6, RTL8C, HPGDS, H2AC25, ALDH1A1, CRISP3, PTX4, APP, TMT1B, MYO18B, LDLRAD3, VNN2, ADGRE1, HOXA7, RAB7B, PPBP, CTSG, DOCK1, HGF, TNS3, NPDC1, S100B, CD4, CX3CR1, VNN1, CES1, RHEX, CYP27A1, C1QTNF4, HOXB4, TPSB2, HOXA10, RAMP1, HOXB9, IGF2R, UGT2B28, TPSD1, HOXA6, MEST, HOXA3, HOXA5, SMIM24, MEIS1, CD34, MARCKS, VSIR, CLU, HNMT, JUP, RAB34, LILRB2, SHTN1, TRH, HOXB5, PHLDA1, BEX3, POU4F1, IGLL1, ANXA5, UGT2B11, C3orf80, RTL8A, SUCLG2, DACH1, UMODL1
